Paper: PMC12003195
Gene lists read by software from the paper's tables and supplementary files (Rummagene). Names were converted to human gene symbols, whatever the organism studied; row order is not kept.

Column: 41591_2024_3486_MOESM1_ESM.pdf-1-KCNG4
Genes (40): LRP8, SH2B3, DNHD1, E2F2, RADIL, CCL3, SPOCK1, AGFG2, PMEL, IQCN, GRM4, ESPL1, C13orf46, IQCC, EID3, TMEM201, NEMP1, PDE9A, MDC1, DLEU7, AMER1, ALOXE3, EML6, SLCO2A1, KIF18B, RRM2, TIGD1, PLA2G4B, ZFHX2, NKD2, ZEB2, PDXP, KIF26A, ITGB2, FRMD5, PARVG, RBPJL, ZNF169, RGS3, WTIP

Column: 41591_2024_3486_MOESM1_ESM.pdf-2-SPATC1
Genes (48): ITGA2B, AMIGO3, SUFU, PTCH1, KIF4A, CDH24, RAB44, ABCD1, PLK4, DNAH12, ANO7, SHH, RIPOR3, LIMK1, SKA3, UCP3, PRDM11, PLEKHH2, ADAMTSL4, NXN, LCP2, CACNB1, TNNT2, KCNB1, ORC1, GPR84, PCBP3, CTPS1, ICAM5, CLIC5, TRAIP, MYBL2, KCNQ4, CHGA, PTGS1, HERC3, CCL3L1, AOAH, DNAH7, MPIG6B, FRMPD3, CAND2, ENDOV, PLXDC1, PGAP1, MSANTD1, SH3RF2, KLHL29

Column: 41591_2024_3486_MOESM1_ESM.pdf-3-COLQ
Genes (49): KNG1, PHF19, NPAS2, OSR2, TLCD3A, ZNF695, NTRK3, SNX30, BRIP1, AURKB, STRIP2, AGAP2, FGFR4, C20orf144, NLRP3, C22orf23, HAP1, SLC23A1, ORC6, GCNA, H3C2, DCST1, LRRC25, VASH2, HEY1, SLC16A8, VLDLR, KLHL3, SLC43A2, ANKRD30B, BTBD19, POLQ, MYO15B, CD160, MCM10, IFNLR1, ADAM32, PLEKHF1, ZDBF2, GPR176, C1orf116, CYTH3, PCDHB15, SLC7A9, FNDC11, CD300E, KIF14, PCDH12, CDK3

Column: 41591_2024_3486_MOESM1_ESM.pdf-4-CCDC116
Genes (48): GRIK3, SPIN4, CELF6, RSKR, NDC80, IL17RB, UPK3B, PTPRN, TP53TG5, S1PR5, PTPN21, TONSL, ARHGAP33, ACAP1, BUB1B, PCDHB13, VSX1, CELF4, LBX2, ZNF696, GUCY1A2, ZMYND15, TBCEL, ESR2, LPAR1, C4orf54, HTR6, XIRP1, ANO2, PAPLN, CEP152, EPOP, ALG12, POFUT4, ALAS2, EOGT, KIFC1, CILP2, CNNM1, CIT, LZTR1, RASAL1, CHST6, RNASE10, TSPAN10, ZNF367, CENPM, HMCN1

Column: 41591_2024_3486_MOESM1_ESM.pdf-5-GINS1
Genes (43): IL10, MMS22L, SULF1, RAPGEF3, POTEC, ALG9, RAVER1, TMEM88, VXN, CDC25C, ASTL, H3C10, FANCG, PCSK4, POFUT3, KHDC1, E2F7, LARGE2, FAM111B, H2BC11, SLC10A1, POLD1, ERF, TAF4, EVI5L, HUNK, OGN, PHF13, PLB1, SCNN1D, HS6ST2, SOWAHA, ST3GAL5, MCM2, EFNA2, SPMIP3, SYT9, IFIT3, CDCA5, BTN3A3, H1-5, PIGW, CDH4

Column: 41591_2024_3486_MOESM1_ESM.pdf-6-HSPA2
Genes (49): LSM11, SPRED1, TRPV1, PFAS, CAPRIN2, PLPPR3, CUL9, IGHMBP2, NFATC1, DNAH1, CENPQ, LOXL1, EEFSEC, NABP1, MTFP1, POMT2, ZDHHC11, PASK, NUF2, ACAD10, PAX9, MOB3A, SASH1, ADPRHL1, ADAMTS10, ZC2HC1C, CBLN3, CCNB2, SECTM1, BEND3, FOSL1, LIN54, TK1, GPT2, AMT, ADCK2, DMPK, ZNF257, C1QTNF6, HROB, HELZ2, TICRR, ABTB1, CHEK2, FOXM1, MAPKBP1, ADSS1, SMCHD1, INPP5B

Column: 41591_2024_3486_MOESM1_ESM.pdf-7-RNF166
Genes (48): CCNO, GHDC, KMT5C, MAP3K9, CDT1, SH3TC2, FAXC, GPR39, TRAF1, H3C12, TNFRSF19, CLSTN3, ANLN, KIFC3, FGD1, RELT, PLEKHG4B, FSCN1, BIRC5, CCL4L2, MYO9B, ZNF713, TMEM250, KNL1, TROAP, USP49, GPX3, STXBP1, MEGF6, TRMT9B, DNM1, SLC25A27, LRATD1, ARHGAP23, EPN3, ZNF445, SPTBN2, PTPRH, PKN3, NCAPD3, PRR3, PGS1, NCAPH, FSCN2, S100A1, MAP3K10, DRC3, GGT7

Column: 41591_2024_3486_MOESM1_ESM.pdf-8-SCHIP1
Genes (49): SLC25A18, ZC3H7B, RGS12, MTA2, PIP5K1C, FBXL16, RRP9, KIAA1549, ZNF264, MAP3K6, LTB4R2, MAML3, ESCO2, DOK7, LRRC45, BTBD2, HSPG2, PLCD4, S100PBP, ZNF469, LRP3, PEAR1, DGCR2, KIRREL3, FRY, SMCR8, ACSL1, XPNPEP3, RGP1, NDOR1, ZNF319, STK10, DNAJC4, H2BC18, FLVCR2, ADAD2, CCDC157, CDC42BPG, PLEKHA2, TDP1, PHETA1, PPIL6, LSS, HPS6, PBK, LRRC3, CCDC149, CES4A, H2AC17

Column: 41591_2024_3486_MOESM1_ESM.pdf-9-GSAP
Genes (48): MUC5AC, SLC60A2, SIPA1L3, NAA40, AP4B1, SYNPO, CFAP92, COPG1, PCDHGA7, STK11, HECTD3, ZSCAN25, AP5B1, ENTPD7, RIPOR1, POLG, APBB1, PHRF1, ITGAX, ALDH5A1, WRAP53, TEX22, FAN1, NCKIPSD, SLC29A4, REXO1, ARHGEF17, WNK2, TNK1, ZNF821, WNT4, DHRS11, PLA2G6, ZYG11A, NOD1, SLC26A1, TACC3, FBXO46, PATZ1, LRRC8B, SKI, CRTC2, OAS3, EXT2, SMARCB1, ZC3H3, NLRC3, ARMC5

Column: 41591_2024_3486_MOESM1_ESM.pdf-10-PRR12
Genes (48): UBE2C, CC2D1A, FANCA, FBXL19, PCDHGA8, PCDHGC3, PHLPP1, ITGAM, COL1A1, PCDHGA4, TRIM36, H6PD, FAM168A, TTN, FKBP9, PCDHGB3, CPAMD8, NIBAN2, ARHGAP39, PEX6, HDAC9, PCDHGA9, AMH, PCDHGC5, ZNF710, STUM, GRIN1, CCDC18, CMTR1, PCDHGA12, PCDHGB2, PCDHGB1, SLC49A3, ECM1, CLPB, BEGAIN, BUD13, LMTK2, PCDHGC4, ZNF618, SPEG, TTL, PCDHGA2, CHAD, CDIP1, PCDHGA5, LRRC20, ADARB1

Column: 41591_2024_3486_MOESM1_ESM.pdf-11-MCF2L
Genes (49): SRPX2, IDUA, WDR81, SRCIN1, ZNF549, CARS2, CENPT, ADGRA2, ENGASE, PCDHGA3, STS, ZFYVE27, LIMD1, CNOT12, PARP10, IBA57, PACS1, CCDC9, NUP205, KIF1A, PCDHGA6, VARS2, SRRM3, ZBTB7B, KAT2B, SLC9A1, CDKAL1, FOXC1, ZWINT, CGAS, MUC16, SLC28A3, MTO1, UBN2, PCDHGB7, E2F4, CDK5RAP2, PCDHGA1, CAPN15, EXT1, ATP7B, MAP3K14, RAPGEF1, RPUSD3, PLEKHG2, BCL3, HYCC2, STON2, BICRA

Column: 41591_2024_3486_MOESM1_ESM.pdf-12-ZNF8
Genes (48): EPN1, TNFRSF21, WDR75, CXCR5, ZNF544, TCOF1, RAB11B, TNK2, SART1, TTLL3, RIOX1, CNTRL, POLR1A, WNT7B, PSKH1, FBRSL1, RELB, DAB2IP, RAB11FIP3, TRIM26, ATAD2, EPHB4, SMURF2, CMIP, TNS2, SPTLC3, FBXO42, CABIN1, FBXL8, C19orf44, CARD10, VPS26C, ASPSCR1, INF2, VPS53, MLH1, MTCL2, ANKRD27, KLHL25, PPP1R13L, AKT2, SGSH, ITGA5, DENND3, ITPKB, PNPLA7, DHX37, IQANK1

Column: 41591_2024_3486_MOESM1_ESM.pdf-13-PHF2
Genes (48): BAHD1, GLIS2, CHERP, TYK2, PRDM2, ZNF629, TPX2, WEE1, WDR24, PAQR4, FOXK1, ITPR3, ZNF839, NOC4L, MGAT1, BAP1, KDM6B, MAN2A2, SEMA4C, PRDM10, MBD1, TBCD, PTPN23, PTPRU, CDC42BPB, BRAF, TMED8, NOL4L, TYMS, LETM1, ACAD9, MAN2C1, STRN4, USP36, SERINC2, ATG2A, ANKFY1, ANAPC7, SIDT2, WDFY3, CBL, ACVR1B, REEP1, ERN1, CLN6, LARGE1, DUS3L, SOCS3

Column: 41591_2024_3486_MOESM1_ESM.pdf-14-LGALS3BP
Genes (41): ESRP2, CCAR2, IPO4, ATP13A2, SCNN1A, FLYWCH1, CIC, FOXP4, XRCC3, BTBD1, NUP133, C2CD2L, NUP98, TMEM132A, CNN2, SETD1B, CLUH, ENOSF1, TBC1D9B, MLXIP, MED15, SREBF2, DDX41, ZNF335, PKMYT1, GBP3, RANBP10, SMAD3, TP53, PI4KA, TESK1, SLC7A1, CRAMP1, RAB11FIP4, WDR90, GBF1, MAPK8IP3, NMT1, RIF1, FAM222A, USP5

Column: 41591_2024_3486_MOESM1_ESM.pdf-15-TRMT112
Genes (20): CA2, BID, PTS, ATP6V1G1, NAT1, GSTM3, AARD, SELENOK, NDUFB3, MED4, CIAO2A, ATP5IF1, SCGB1D2, HSBP1, PDIA3, LAMTOR5, NIPSNAP3A, IFT20, MRPS31, GDPD3
